Gene lists read by software from the paper's tables and supplementary files (Rummagene). Names were converted to human gene symbols, whatever the organism studied; row order is not kept.

Genes (12): CCNE2 BIRC5 ERCC5 XPC AURKA CDC20 FOXO4 RAD52 E2F1 ATM CDC25A EXO1
Column: 12032_2025_Article_3172.nxml-Table_1-24_h

Genes (19): CDC20 CCNA2 CCNE2 E2F1 CHAF1B CCNF PCNA CDC25A EXO1 CDK1 AURKA CDK2 FOXO4 RAD51 BUB1B KAT2B CENPE PPIC BIRC5
Column: 12032_2025_Article_3172.nxml-Table_1-Unnamed_4

Genes (10): EXO1 CDC20 RFC4 RAD52 ERCC5 FOXO4 XPC KAT2B PLK1 CCNE2
Column: 12032_2025_Article_3172.nxml-Table_2-24_h

Genes (27): XPC KAT2B CDK1 PLK1 BUB1B CCNB2 CCNF PPIC EXO1 CCNB1 CCNA2 EME1 FOXO4 CCNE2 NEK2 AURKA BIRC5 BUB1 RAD52 LIG4 ERCC2 CDK2 CENPE POLD3 RAD51 CDC20 XRCC1
Column: 12032_2025_Article_3172.nxml-Table_2-Unnamed_4

Paper: PMC12738640
